Paper: PMC5342345
Source: Rummagene, which extracts columns of genes from supplementary tables. Genes are given as human symbols even where the study used another organism, and not in the table's order.

Column: oncotarget-07-54329.nxml--Gene_name
Caption: fluorescent dye and the primer was designed by Primer Express Software v2.0 (see Table **1**)  The primers for qPCRVEGFVEGFR2PIGFIGF-IIGF-1RGAPDH
Genes (5): GAPDH IGF1 KDR PIGF VEGFA
